Paper: PMC10590982
Source: Rummagene, which extracts columns of genes from supplementary tables. Genes are given as human symbols even where the study used another organism, and not in the table's order.

Column: mmc1.docx-0-Table_S1_Sequences_of_primers_used_for_qRT-PCR_in_this_study
Caption: Supporting Table S1
Genes (5): MYC, GAPDH, KIFC2, BCL2, CCND1
